Paper: PMC8948972
Gene lists read by software from the paper's tables and supplementary files (Rummagene). Names were converted to human gene symbols, whatever the organism studied; row order is not kept.

Column: life-12-00329.nxml--Protein
Caption: Higher TNF expression has been repeatedly associated with PV and PF [81,83,92,108] (**Table 2**)  Reported alterations in protein levels after blister formation in pemphigus patientsBAXBCL2CASP-1CASP-3CASP-8CXCL-10EGFRFASFAS-LFractinIFN-GIL-1BiNOSLIVINST18PARPTNFTP53XIAP
Genes (10): BAX, BCL2, BIRC7, CASP3, EGFR, FAS, ST18, TNF, TP53, XIAP
